Paper: PMC11616049
Source: Rummagene, which extracts columns of genes from supplementary tables. Genes are given as human symbols even where the study used another organism, and not in the table's order.

Column: mmc1.docx-1-Genes
Genes (6): ADD1 ADGRL3 AMIGO1 APP ARPC2 ATP2B1

Column: mmc1.docx-1-Unnamed_1
Genes (6): CDH10 CEACAM1 CEP97 CKAP5 CNTN5 DSCAM

Column: mmc1.docx-1-Unnamed_2
Genes (6): ERCC6L IL1RAPL1 KCNQ3 KIF18A KTN1 LAMC1

Column: mmc1.docx-1-Unnamed_3
Genes (6): LRP4 MAP4K4 MYH3 MYH8 MYLK MYO1C

Column: mmc1.docx-1-Unnamed_4
Genes (6): MYO3A MYO5A NCKAP1 PATJ PDLIM5 SLC8A3

Column: mmc1.docx-1-Unnamed_5
Genes (5): SLITRK4 UNC13B UNC13C VCL WIPF2
